Paper: PMC12477107
Gene lists read by software from the paper's tables and supplementary files (Rummagene). Names were converted to human gene symbols, whatever the organism studied; row order is not kept.

Column: OBY-33-1895-s005.docx-2-Gene
Genes (6): ADIPOQ FAS CPT1A GTF3A TP53 SREBF1
